Paper: PMC10838306
Gene lists read by software from the paper's tables and supplementary files (Rummagene). Names were converted to human gene symbols, whatever the organism studied; row order is not kept.

Column: 41467_2024_45303_MOESM1_ESM.pdf-1-Antibody
Genes (9): CD8A SELL CD5 CD44 IL17A CD4 CD19 CD86 CD80
